Paper: PMC10976320
Source: Rummagene, which extracts columns of genes from supplementary tables. Genes are given as human symbols even where the study used another organism, and not in the table's order.

Column: NIHMS1973698-supplement-Supplemental_material.docx-2-Supplementary_Table_S7_23_genes_modulated_by_Ven_and_PegC_and_Ven-PegC
Genes (16): NUDT4B, INHBE, STC2, GDAP1L1, CHAC1, FAM156A, SLC6A9, FCER2, CTH, NUPR1, S100A9, NLRP12, RPS6KA2, NPIPA9, KDM7A, S100A8

Column: NIHMS1973698-supplement-Supplemental_material.docx-2-Supplementary_Table_S7_23_genes_modulated_by_Ven_and_PegC_and_Ven-PegC_1
Genes (16): NUPR1, S100A8, INHBE, S100A9, CTH, GDAP1L1, STC2, SLC6A9, FAM156A, CHAC1, KDM7A, FCER2, NLRP12, RPS6KA2, NUDT4B, F8A1

Column: NIHMS1973698-supplement-Table_S5.xlsx-XUMAE_analysis_v20190510_transc-Final_Transcriptome_Analysis
Genes (533): TUBA1A, CYBB, SEMA4A, KCNH2, TRIM73, CD48, GGT5, H4C3, MYOF, CTH, GIMAP8, SH3TC1, ADA2, GPR162, CSF3R, RASD1, KIF13A, KCNK13, MS4A4A, LOC102724594, NHSL1, ARL17A, NBPF10, LILRB1, COL4A2, CNTF, THEMIS2, ID1, BLNK, MATN2, BCAS4, FCMR, NACA2, HLA-DRB1, COX16, GDAP1L1, GOLGA8T, RNASE6, CES4A, MYBPH, PTPRH, MYO1E, SLAIN1, RGS3, H4C5, CD36, CYP26B1, TLR8, CD52, KLHL11, ULBP1, TMEM45A, FGR, NLRP12, ALDH1L2, FAP, UGT3A1, IQSEC3, PRPH, IQSEC2, STC2, C5AR1, CSF1R, ASB2, PGF, KLF5, LRRC14B, SGCB, BOLA2B, HSH2D, H3C14, HLA-DPA1, PPP1R3G, NPIPA8, ADGRD1, RHEX, IKBKG, GRM4, TXNIP, DERL3, H4C4, ACTA2, ARHGEF10L, AOAH, KCNQ1, PLAAT3, CEACAM21, CXCL16, TUBE1, SPATA1, FAM86B2, PRAM1, CHRNA6, CCDC183, B3GNT8, H4C15, ARL4C, IFI6, LTK, PKIB, LY9, PADI4, ATF5, ROR2, ADGRG3, XAGE1B, IRF4, TYROBP, MYO7B, SMARCD3, H4C2, IDUA, ARHGAP22, HFE, SIGLEC6, H2AC12, S100A9, ZNF843, PCDH12, C2, APOBEC3H, NMUR1, PTPN13, GBP2, LSP1, ARAP3, ADAMTS14, NEGR1, LGALS3, TREM2, SLC6A9, H4C11, ACP3, PARD3, NPIPB13, PROCR, SERF1B, EBF4, HPD, TTC7B, CACNA2D3, CD86, COL9A2, HSFX2, HTRA1, BTG2, NLRP1, SERPINF1, DDX4, DAND5, EPX, L1CAM, H4C1, ROPN1L, TMEM273, TM7SF2, LINGO1, RAB17, BCL2A1, ACAD11, NBPF14, CFAP126, MORN4, SERPINB10, CD6, CD101, MFAP3L, GCLM, CDA, KIAA1755, NPIPA6, FGD2, CALHM2, PLB1, NFE2, NPM2, MAP1LC3A, LBH, JUP, S100P, NUP210L, SLAMF7, PIK3IP1, S100A4, APOBEC3G, TMEM51, GEM, DENND1C, GPR88, H2BC17, CBR3, FCGR2B, VSIR, DHRS9, SULF2, GPR146, PTCHD4, RIMBP3C, TNFRSF19, MS4A3, EGR1, H2AC21, OAS1, NAV3, CCDC74A, H2BC15, TBC1D10C, PTGS1, ITGB7, FGL2, EVPL, CMKLR1, NECTIN4, SLC6A12, SPP1, COL1A1, STAB1, BPI, NUPR1, ADAMTS7, NCF1, NDUFB8, MPV17L, C3, APOL1, GVQW3, ABLIM1, BAIAP2L1, ZNF699, MAP4K1, KIF7, HES4, SLC7A11, ADGRE1, H2AC8, LILRA1, NCF2, CCDC80, PCDHGC5, NFIB, INHBA, C5AR2, CRYBG2, TIFAB, DSEL, PIM1, HYAL3, MS4A6A, HMCN2, CLEC4G, ALOX12, HK3, MS4A4E, FCN1, RAB11FIP4, H4C13, APOBR, FYB1, MOXD1, GLUD2, CMTM1, KCTD17, RAD50, BCL3, FBP1, HCAR3, LYZ, CD74, SLPI, ENTREP2, ICAM3, RAB37, CCL3L3, SKIL, HLA-DQB1, PLAC8, LGALS12, FADS2, LILRB4, ME1, SCIMP, TMT1A, TBC1D30, TM6SF1, MFAP3, CORO2A, LILRB2, AMIGO1, SIRPG, SMIM11, PAGR1, GNLY, MT1X, SEPTIN3, CRYBB1, KLF4, ACSF2, SARDH, FAM156A, KCNMB1, TREM1, KDM7A, CDH23, FOS, PRLR, CNR2, CDKN1A, KCNS3, TREML2, CCNA1, BRME1, LRRC25, ZCWPW1, ZFP69B, TRPM4, NAPSA, ZNF132, RIPOR2, ABCA6, IPCEF1, S100A13, H2AC13, SIRPB2, RDH5, CD209, FCAMR, SESN3, SESN2, EIF3CL, LY96, H2BC18, RHBDL3, NOXA1, H3C11, H2AC11, OXER1, TNNT1, A1BG, MYLK3, U2AF1, LDHD, CHRFAM7A, NPIPA9, RAB40B, CLGN, CLEC4M, TGFB2, ATP9A, TNFSF10, ZNF837, MSANTD7, HP, CHAC1, CLMN, H1-5, AK1, CFP, CAPS, SLC15A3, EPS8L2, CAPN5, HLA-DMA, CSRP2, WFDC3, KLHL30, PTPRO, MATR3, RSPH10B, H3C12, CACNA1E, IL7R, H2BC8, TP53I3, IGLL1, PSAT1, TSPAN12, CDC42EP5, CCNG2, TGM5, LTB4R2, C19orf38, SPTB, ARMH1, TP53INP1, GOLGA8J, POU5F2, MPO, OCSTAMP, ZC3HAV1L, CYSLTR2, RPS6KA2, ST18, CYP51A1, MEFV, CXCL10, ITGAX, TUBA8, MLPH, NUDT4B, ASNS, H1-4, CMYA5, ANXA8, TSPAN33, TRIM22, FAM156B, MEGF6, TPSB2, NUTM2A, RGS18, H2AC14, WDR17, ERCC5, LIPE, GOLGA6L10, IL21R, NOTCH4, DNAH10, CD14, CES3, ANK1, IL10RA, INHBE, KLHDC7B, SLFN12L, TMT1B, GOLGA8Q, MINAR1, H2AC15, CIITA, GPAT3, GPA33, ADM2, S100A8, TRIB3, HLA-DRA, SLC1A3, CYB5D1, CYFIP2, FCER2, FCGRT, MAPT, SIGLEC10, SH2D3C, INSIG1, ZNF649, FOXO3B, TXNDC5, EDA2R, CIMAP1B, JAML, CLEC12A, CEBPE, CD84, DUSP4, PTAFR, CALB2, IL1B, SLC24A4, CTSH, OSBPL6, HSD3B7, SPOCK2, ADSS1, MARCO, NPIPB12, PGAM4, H2BC12, H1-0, GOLGA8M, LOC102723996, MPEG1, ST6GALNAC3, RBM47, PDE3A, TNFRSF14, OLAH, SLC2A6, HAL, SLC44A2, GPR55, KREMEN2, RAB7B, PIR, CR1, IL23A, CITED1, LOC122539214, DTX4, RASGRP4, H3C13, CBS, SYNPO, GALNT4, SEMA6B, LY86, CCRL2, ABHD8, CEACAM19, MYO7A, ACVRL1, DPEP2, LGALS2, PKD2L1, CD300C, LILRA5, OVOL2, CDH3, CCR2, LRRC15, LRP1, KIF17, SLC35G5, RPS10, OSCAR, TLR4, SYCP2, CDKN1C, ADGRE3, MTTP, SCD, TMEM156, SLC26A11, ADAM28, CD180, TINAGL1, SERPINB9, CAPN11, ITGAM, NCR3LG1, HMOX1, TMEM71, CPNE5

Column: NIHMS1973698-supplement-Table_S5.xlsx-XUMAE_analysis_v20190510_transc-Unnamed_13
Genes (534): DHRS9, ARHGAP22, NOXA1, TBC1D10C, APOBEC3H, LIPE, TGFB2, EGR1, ATP9A, LYZ, HES4, OCSTAMP, H2AC21, STC2, SCD, SGCB, CACNA1E, APOBEC3G, RGS18, KCNS3, H2AC13, CD300C, ACP3, ARL4C, ADM2, RHEX, ADGRD1, CSF1R, IQSEC3, ABLIM1, CAPN5, MEGF6, PTGS1, PIK3IP1, CIITA, ADSS1, SH2D3C, TPSB2, TIFAB, CES4A, ZC3HAV1L, C5AR2, FCER2, HMOX1, TMEM45A, RNASE6, FCGR2C, F8A2, NPIPA8, SLPI, MYOF, GNLY, NPIPB12, TNFRSF19, PDE3A, GOLGA6L10, TMT1A, GOLGA8J, ITGB7, SH3TC1, ADAM28, CYSLTR2, GPAT3, SLC6A12, H2AC11, LDHD, GALNT4, LRRC15, CDH23, SPATA1, H2AC18, CLMN, HFE, MPV17L, OXER1, KCNQ1, HLA-DRA, SESN2, PTCHD4, ZNF649, CACNA2D3, CCDC80, NUDT4B, OSBPL6, FCMR, SERPINB10, IL10RA, SIRPG, CMKLR1, TRIM73, LGALS2, KCTD17, GGT5, CDKN1A, BCL3, NAPSA, PARD3, MLPH, PTPRH, NUPR1, PROCR, MT1X, CCDC183, FCN1, ACAD11, SESN3, PSAT1, H2AC19, CDA, KLF4, H1-5, PAGR1, NCF1, PGF, GPR55, HP, KCNMB1, ICAM3, BCAS4, EPX, BTG2, TNFSF10, CD52, MATR3, ADGRE1, XAGE1B, ID1, SULF2, HAL, CNTF, GOLGA8M, ANXA8, H2AC12, PLB1, KLHL11, A1BG, KLHL30, STAB1, PPP1R3G, LBH, MEFV, HLA-DRB1, TXNDC5, MATN2, CD6, NFE2, SERPINB9, RASGRP4, SLC2A6, H3C12, GRM4, APOL1, COL1A1, TMEM51, TNFRSF14, NHSL1, SYNPO, RIPOR2, INSIG1, S100P, S100A4, MARCO, SLC7A11, ABCA6, FAM156B, PCDHGC5, NBPF14, DSEL, UGT3A1, RPS6KA2, FGD2, MYO1E, H3C11, TGM5, CYB5D1, CTH, ARHGEF10L, CD84, CLEC4M, CHRNA6, NPIPB13, CD86, MS4A4E, KLF5, LSP1, TM6SF1, SLC6A9, HLA-DPA1, JUP, PIM1, CDC42EP5, C3, FGL2, TMEM156, VSIR, PGAM4, MT-ND4L, ME1, RSPH10B, CRYBG2, L1CAM, ARL17A, MPO, CES3, NCF2, PTAFR, FGR, CORO2A, NOTCH4, CEACAM19, AK1, SEMA4A, GIMAP8, IGLL1, RAD50, CSRP2, ST18, GDAP1L1, PLAAT3, TMEM273, SLC1A3, MFAP3, INHBA, FADS2, IL21R, CD36, ITGAM, IL7R, ACVRL1, DNAH10, FAM156A, CLEC12A, KIF13A, NEGR1, LOC102724594, H4C5, MINAR1, CD180, CFP, PIR, ACSF2, PKIB, TUBA1A, NUP210L, HMCN2, ASNS, H4C1, CMTM1, KDM7A, CPNE5, CEACAM21, ZNF699, TREM2, TUBE1, CDKN1C, IRF4, ADAMTS14, SKIL, S100A9, NDUFB8, H2BC12, SIGLEC10, LILRB2, IKBKG, ZNF837, OLAH, PTPN13, LRP1, WFDC3, SARDH, EVPL, ADA2, SERF1B, H4C3, ENTREP2, TYROBP, BOLA2B, GOLGA8Q, NCR3LG1, BAIAP2L1, ARAP3, APOBR, CXCL10, CD209, NAV3, TNNT1, ALOX12, TRIM22, H2AC14, PTPRO, FCGR2B, LILRA5, CAPN11, ADAMTS7, MYO7B, IFI6, SERPINF1, CCDC74A, DTX4, FCAMR, DUSP4, H2BC18, TINAGL1, RAB17, PRAM1, HYAL3, BPI, TSPAN33, SPP1, TLR4, CHRFAM7A, ACTA2, NMUR1, NLRP12, ZNF843, HSFX2, SIGLEC6, MAP1LC3A, H1-4, TBC1D30, ZFP69B, C5AR1, ULBP1, IL1B, EPS8L2, KCNK13, LTB4R2, KIF7, SLC26A11, MAPT, NCOR2, CMYA5, WDR17, MYBPH, ITGAX, CAPS, RHBDL3, RGS3, PRPH, PRLR, CSF3R, CALHM2, C2, DPEP2, ARMH1, MAP4K1, IL23A, LY96, HSD3B7, CD74, CYFIP2, CXCL16, FYB1, ADGRG3, HK3, ROR2, HLA-DQB1, CBS, EBF4, H4C15, SLAIN1, ARL4AP5, H3C13, NFIB, GCLM, F8A1, LY86, H3C2, HSH2D, JAML, RAB37, FOS, COL4A2, SYCP2, CLEC4G, NBPF10, BCL2A1, MYO7A, RDH5, PKD2L1, RIMBP3C, KLHDC7B, LILRB1, C19orf38, ATF5, TREML2, SIRPB2, CIMAP1B, ERCC5, SCIMP, MOXD1, CCRL2, ABHD8, LGALS12, POU5F2, CBR3, LILRA1, OSCAR, ALDH1L2, DERL3, GEM, RAB7B, CDH3, CFAP126, MORN4, RBM47, SMIM11, GPA33, GPR88, ZNF132, OAS1, H4C4, TRPM4, SPTB, ASB2, RAB11FIP4, GLUD2, MS4A3, SLC15A3, GOLGA8T, CLGN, SLAMF7, U2AF1, NLRP1, PLAC8, FOXO3B, S100A8, THEMIS2, CCNG2, CEBPE, NECTIN4, HLA-DMA, DENND1C, SMARCD3, H2AC15, COX16, RAB40B, CRYBB1, BLNK, KIAA1755, H1-0, MFAP3L, GBP2, DDX4, LGALS3, SPOCK2, LILRB4, SLFN12L, LY9, MS4A6A, CTSH, FBP1, GPR162, MYLK3, S100A13, TP53I3, TXNIP, CHAC1, MS4A4A, LINGO1, SEMA6B, KREMEN2, H3C14, TP53INP1, TRIB3, H4C11, TMEM71, MPEG1, AOAH, TM7SF2, COL9A2, CCNA1, SLC24A4, LTK, CALB2, CD101, HPD, H2BC15, H4C13, ADGRE3, TLR8, GPR146, LRRC14B, DAND5, MTTP, FCGRT, IDUA, ANK1, LRRC25, ZCWPW1, SLC44A2, RASD1, FAP, SLC35G5, CR1, H2BC17, PADI4, TTC7B, CCR2, CYBB, CYP26B1, HTRA1, INHBE, CNR2, BRME1, CITED1, B3GNT8, NUTM2A, CD48, OVOL2, H2AC8, IQSEC2, NACA2, HCAR3, ROPN1L, KCNH2, CCL3L3, NPM2, CYP51A1, EDA2R, PCDH12, TMT1B, ST6GALNAC3, RPS10, AMIGO1, TREM1, TSPAN12, IPCEF1, FAM86B2, TUBA8, EIF3CL, KIF17, CD14, H4C2
